Paper: PMC9463067
Gene lists read by software from the paper's tables and supplementary files (Rummagene). Names were converted to human gene symbols, whatever the organism studied; row order is not kept.

Column: 41587_2022_1256_MOESM4_ESM.xlsx-JAK2-DdCBE-Unnamed_12
Caption: the four replicates, with the starting T1380I mutation maintained in all lagoons (Supplementary Table **2**)  List of predicted off-target nuclear DNA sites for SIRT6-DdCBE and JAK2-DdCBE
Genes (43): RIMS2, LMO7, CEMIP2, TXNDC8, TMEM130, ADGRL3, TANK, PARM1, CHSY3, PARVA, CRY1, LMCD1, TOMM20, PPEF2, NDST4, ZFPM2, VPS4B, LCLAT1, CD2, GOLGB1, SLITRK1, UBE2D2, KLHL4, TRHR, ADAM29, TRPS1, RAB11FIP2, ZNF318, ADRA1D, MAST4, NXPH1, NTRK2, CTNNA2, MYCL, MIPOL1, KIAA0825, PLA2G4A, PKM, FGF14, KRT6B, NALF1, SOX11, TLE4

Column: 41587_2022_1256_MOESM4_ESM.xlsx-SIRT6-DdCBE-Unnamed_12
Caption: the four replicates, with the starting T1380I mutation maintained in all lagoons (Supplementary Table **2**)  List of predicted off-target nuclear DNA sites for SIRT6-DdCBE and JAK2-DdCBE
Genes (43): PMEPA1, SFRP1, MOV10L1, MAEA, IRX4, SLC5A6, ITGA2, TNNC2, BOD1, CFI, RDM1, BMP8A, CHURC1-FNTB, SHISA9, DLG3, VPS33B, TIMM21, OXCT2, FBXO33, KDM4B, FZD7, TBX10, ACTL7A, KCND3, EPHB6, ZNF106, RAB11B, GSG1L, ALOXE3, GRID1, RALGAPA2, LONP1, PITX2, CPXM1, EDN1, UBE2G1, ARID1B, VASH1, SLC5A10, TOP3A, TCF23, IGF2BP2, PRDM9
